Source: Rummagene, which extracts columns of genes from supplementary tables. Genes are given as human symbols even where the study used another organism, and not in the table's order.

Genes (71): GTSE1, PRR14L, SLC26A11, XIAP, CIC, MAPT, RTL6, POLR2E, NANP, HS6ST2, DDX3Y, CHGB, SPPL2C, FSD1, TRAPPC2, TIMM50, YWHAB, URB1, PVR, CRNKL1, MEGF8, KRABD4, MCHR1, COX10, NMRK2, LYPD5, ZNF134, SLC17A7, SULF2, FASN, PWWP3A, CALR, MAGED4B, CFAP410, FOXRED2, ADORA2A, CRHR1, ZFP64, NLGN4X, APOOL, EPN1, DEF8, MMP24, DYNLT3, ARMCX5, SSBP4, RLIM, RTBDN, CERK, SPTBN4, CLPTM1, FBXO27, CSNK2A1, SEPTIN3, ZBTB7A, SHROOM2, OSBP2, STK35, ANKRD29, RBBP7, UBXN6, SERINC3, ZNF570, MAGEH1, PALM, DUS1L, DESI1, KCND1, ANGPTL6, CASK, RAB40B
Column: elife-70779-fig8-data2.xlsx-Raw_enrichment_results-Unnamed_2197
Caption: of the adjusted p-value of each term. See also Figure 8—source data 1 and **Figure 8—source data 2**  Enrichment results of the genes in the consensus module (colored ‘turquoise’)

Genes (68): INPP5J, ENDOV, FASN, MCTS2, CREB3L3, ZNF793, CACNG2, TIPE1, NEXMIF, TMC2, PAFAH1B3, MAST1, SPAG4, SLC9A7, LRFN1, TRMT6, CYP24A1, TAFA5, UPB1, TRPM2, FAM156A, GLRA2, ZNF551, TCF20, TSPAN7, STS, SREBF2, TBC1D22A, TOMM40, SRXN1, EEF2, TBCD, SPIN2B, RAD23A, CFAP61, TOMM34, HS3ST3B1, ZNF711, MAPT, ICAM5, TFE3, MISP, DCAF12L2, PHLDB3, ELL, APC2, LTBP4, EID2B, GPRASP1, ZNF222, CBARP, ST13, HCCS, CSNK1D, SYNJ1, PKIG, MPND, NUP50, DEPDC5, TTC39C, LRRC37A, NHS, CDK16, KCNB1, GEMIN7, GPC3, SCAF1, ZSCAN5B
Column: elife-70779-fig8-data2.xlsx-Raw_enrichment_results-Unnamed_2198
Caption: of the adjusted p-value of each term. See also Figure 8—source data 1 and **Figure 8—source data 2**  Enrichment results of the genes in the consensus module (colored ‘turquoise’)

Genes (70): PVALB, TIMM50, PRR19, ZNF575, PTGIS, ATP6AP2, NUMBL, HPRT1, CABYR, NACC1, NOP56, CCDC120, SCRT2, TSPYL2, SHROOM2, DBNDD1, ALG12, SMARCA1, CHM, CLPTM1, YWHAH, PPP1R37, SUMO3, RAI2, LRRC37A2, SIRAL2, ZNF235, NPTX1, ZBTB7A, INSM1, LRRN4, TAFA5, ANKRD24, QTGAL, DOK5, PLPPR3, IFNAR1, ZSCAN5A, ZNF540, DRG1, ZNF41, DYRK1B, RRP7A, ZGLP1, DNAJB7, CDK16, PRMT1, GPRASP3, ZNF671, SEPTIN3, KCNS1, RBM12, REX1BD, PIGT, LRRC37A, GRK3, UBXN6, ZNF286A, AP1S2, CSNK1D, PTPRS, EFNA2, FOXK2, RIMS4, FARSA, ZDHHC15, ZXDB, PLK5, TPX2, MSL3
Column: elife-70779-fig8-data2.xlsx-Raw_enrichment_results-Unnamed_2199
Caption: of the adjusted p-value of each term. See also Figure 8—source data 1 and **Figure 8—source data 2**  Enrichment results of the genes in the consensus module (colored ‘turquoise’)

Genes (69): PABIR2, TTC19, PTPRA, SCML2, SYN3, ADARB1, PACSIN2, TMEM59L, USP11, EIF4ENIF1, TINCR, SEMA6B, ZNF582, CBLN4, SYN1, XPNPEP2, ALG12, IER2, ARL17A, XRCC1, AZU1, ADCYAP1, RAB40B, SELENOV, DNAJC28, WDR45, REXO1, APC2, SYAP1, SYS1, CPT1C, MAGEE2, WFDC2, ANKRD24, NAPB, L3MBTL2, YWHAB, RPTOR, NAP1L3, FGD1, PSMC4, BEX1, CASK, EGLN2, FOXK2, KCTD17, B4GALT5, LRRC37A2, ZNF233, NKPD1, DOC2B, FAM110A, GEMIN7, MOV10L1, SEZ6L, ARHGEF9, HCCS, CERK, TCF20, FRMPD4, CALR, TMEM145, XKR7, ZNF814, SHD, FDX2, PHF20, ZNF521, BMP2
Column: elife-70779-fig8-data2.xlsx-Raw_enrichment_results-Unnamed_2200
Caption: of the adjusted p-value of each term. See also Figure 8—source data 1 and **Figure 8—source data 2**  Enrichment results of the genes in the consensus module (colored ‘turquoise’)

Genes (70): BAIAP2, RAD23A, TBC1D22A, FAM133A, TOMM34, LPIN2, RBBP7, UTP14A, CDKL5, ARL17A, TAF4B, AMER1, IRGQ, ASPHD2, CENPV, FSD1, TM9SF4, TCEAL1, EID2B, MEGF8, ZNF285, PISD, LARGE1, UBOX5, TBCD, RTL8B, TIPE1, TTLL1, PLK5, SYNDIG1, SHD, B9D2, RANGAP1, TRO, SAFB, CACNA1A, PPP1R37, KLHL26, MSL3, MED16, PCBP3, ZNF630, SIPA1L3, MOV10L1, KRABD4, ELFN2, EPB41L1, RAB40B, AURKA, PRPS2, RSPO4, KLF16, RRP7A, PANX2, MAGEE1, GART, ZNF667, PDE4A, ZNF546, ZNF41, RPH3AL, SPATA2, PIGT, BLOC1S3, ACOT8, AP2A1, TMX4, ZSCAN1, MAGIX, NSF
Column: elife-70779-fig8-data2.xlsx-Raw_enrichment_results-Unnamed_2201
Caption: of the adjusted p-value of each term. See also Figure 8—source data 1 and **Figure 8—source data 2**  Enrichment results of the genes in the consensus module (colored ‘turquoise’)

Genes (69): CRTC1, TMEM74B, PANX2, PHLDB3, RS1, SYN1, CSTF1, ZSWIM3, NSF, SLC25A14, ZFP28, MAGEH1, WFDC2, TINCR, ATF5, QTGAL, ATP1A3, ZNF780B, AKAIN1, ZSCAN18, COL6A1, PVALEF, EXOC3L2, CATSPERG, TAFA5, RAI2, MCAT, PDXP, FSD1, ZSWIM4, SLC5A3, KCTD1, DEPDC5, HSD11B1L, FASTKD5, WNT3, ZNF229, TBCD, R3HDM4, ATRX, PACSIN2, MPND, PORCN, ZNF287, ZC3H7B, APMAP, HPS4, LIAT1, KIF3B, DYRK1B, PLCB1, NKPD1, LYPD5, REXO1, PIGT, NACC1, RTL8C, TRAPPC2, ZC4H2, CDKN2D, FRMPD4, BCAS4, RASD2, SYP, DLGAP4, DIAPH2, CSNK1G2, SLC9A7, DENND6B
Column: elife-70779-fig8-data2.xlsx-Raw_enrichment_results-Unnamed_2202
Caption: of the adjusted p-value of each term. See also Figure 8—source data 1 and **Figure 8—source data 2**  Enrichment results of the genes in the consensus module (colored ‘turquoise’)

Genes (70): GCAT, ZNF329, PGK1, PITPNB, ZNF470, HOMER3, CTSA, CACNA1F, CDH2, CLUL1, PALM3, ZNF222, TEF, SMIM10L2B, RBFOX2, YWHAH, CCDC144A, MPND, GLRA2, ZNF780A, LAMP5, CDK16, NDRG3, EBP, PSMC4, FSCN2, BTBD2, ZC3H12B, C20orf202, LONP1, QTGAL, UBXN6, KISS1R, USP51, DENND6B, SAFB, ZNF180, ADNP, BLOC1S3, HS6ST2, PCDH19, ZNF575, ELK1, RAE1, FTCD, IER2, ZNF473, GGN, PPEF1, VPS53, TTLL1, EPB41L3, SIM2, KLF16, ACOT8, CHAF1B, LZTS3, SCML2, CARM1, SBF1, GRIK5, RAB9B, C20orf203, ENTPD6, WNT3, TTLL12, MARK4, PRPS2, RPRML, ALG12
Column: elife-70779-fig8-data2.xlsx-Raw_enrichment_results-Unnamed_2203
Caption: of the adjusted p-value of each term. See also Figure 8—source data 1 and **Figure 8—source data 2**  Enrichment results of the genes in the consensus module (colored ‘turquoise’)

Genes (72): ANKRD54, DNMT3B, HLCS, SNPH, ADCYAP1, CSTF2, ZNF574, KCNC3, SIM2, FTSJ1, SMIM17, ZNF223, ERCC2, AP1S2, PPP1R3F, B4GALT6, PCNT, MOV10L1, RFPL2, FOXRED2, NALF2, USP11, SEMA6B, ZNF335, CSDC2, PRKACA, PDHA1, CDKL5, SPRED3, DDRGK1, CTSA, TBC1D25, TRAPPC2, NPEPPS, CSNK1G2, MCAT, KREMEN1, CACNA1A, TMEM200C, ZNF544, ZSWIM3, PVR, CLUL1, PLD6, POLR2E, ZNF546, SUGP2, GEMIN4, AP3D1, MOCS3, XRCC1, GPC3, MLLT1, SMIM10L2A, RPRML, MAPK8IP2, MAP3K10, MPPED1, ARHGDIA, DSN1, MARK4, SBF1, UBXN6, RPS6KA6, RAB22A, KPNB1, HSD11B1L, PAK5, UBQLN2, YIPF2, ZCCHC18, PYGB
Column: elife-70779-fig8-data2.xlsx-Raw_enrichment_results-Unnamed_2204
Caption: of the adjusted p-value of each term. See also Figure 8—source data 1 and **Figure 8—source data 2**  Enrichment results of the genes in the consensus module (colored ‘turquoise’)

Genes (72): JSRP1, ARMC6, PTPRM, TBKBP1, TIPE1, TMEM35A, IRGQ, MAPK8IP2, MAFG, DNAAF9, VAPB, SULT4A1, BTBD2, ZNF835, SH3KBP1, POLR1G, SLC9A6, TTC3, USP27X, WDR13, ZNF285, ZNF41, LONP1, GAREM1, GLRA2, GARIN5A, LPIN2, IL17RA, SYAP1, TIMM29, SLC12A5, PWWP3B, GINS1, DESI1, NPEPPS, NNAT, DEDD2, ANKEF1, ERVK3-1, RYR1, CCNP, NECAB3, ADCYAP1, FKBP1A, ADGRL1, LARGE1, SPIN3, FLCN, HPRT1, ZNF780A, PORCN, TOMM40, SEMA6B, GLOD4, DLG3, CTSA, CBARP, CACNG2, ERCC2, PSPN, EIF3L, SHANK3, MAP7D2, TTLL12, ZNF335, RASL10A, KCNG1, ZSWIM4, KPNB1, HLCS, PANX2, HDX
Column: elife-70779-fig8-data2.xlsx-Raw_enrichment_results-Unnamed_2205
Caption: of the adjusted p-value of each term. See also Figure 8—source data 1 and **Figure 8—source data 2**  Enrichment results of the genes in the consensus module (colored ‘turquoise’)

Genes (70): TMEM121B, EIF1AX, LINGO3, TBKBP1, PEG3, CLCN5, SLC25A42, ASXL3, PCSK1N, DYRK1A, SNAP25, SPIN2B, MRM3, FOSB, TINCR, POLR1G, MLLT1, RADX, AP3D1, PLCXD1, SREBF2, SYN1, ATP9A, CAPN12, LPIN2, SLC12A5, RAB12, SLC1A6, EFNA2, MAP7D2, SULT4A1, ZNF229, PPP1R37, KPNB1, MAP3K10, SIRPB1, MAP1LC3A, ASPDH, PLD3, DRP2, MRPL10, APOOL, ELFN2, SLC16A8, RBBP7, PABIR2, VSTM2L, CDH22, NOTUM, EBP, PNPLA5, GNAS, MED9, PALM3, ZMYM3, ZNF526, TOM1, ZSCAN22, TIPE1, SHANK3, NEFH, ATRN, DENND6B, AP1S2, KCNN4, SLC25A41, SMARCA4, FGF13, NANP, AKAIN1
Column: elife-70779-fig8-data2.xlsx-Raw_enrichment_results-Unnamed_2206
Caption: of the adjusted p-value of each term. See also Figure 8—source data 1 and **Figure 8—source data 2**  Enrichment results of the genes in the consensus module (colored ‘turquoise’)

Genes (71): SPC24, NOL4, GSK3A, RALBP1, HNRNPL, TIMM22, TP53RK, NLGN4X, MRPL10, B3GALT5, GGT7, KCNJ6, RNF128, EDN3, PNPLA3, NUDT10, EIF1AX, PPP6R2, NKPD1, SAFB, FOSB, CNKSR2, ZNF180, BAIAP2L2, TIMM8A, SIRPA, RASD2, REPS2, MCTS2, APC2, PRKACA, ACR, TBC1D25, PNPLA5, TTC9B, PTPRS, LYPD5, ZNF711, EPB41L3, THOC5, MOSPD1, NHSL2, SP6, ZXDB, ZNF304, RAC3, AKAP8, TTI1, JSRP1, PDXP, PSPN, SLC35A2, BORCS8, RAI1, PEX26, CDH22, ISM1, TMPRSS9, TBKBP1, ZFP64, SYAP1, TNFRSF13C, LDOC1, AKAIN1, ADISSP, ELK1, LRRC4B, ZNF584, HIPK4, RTN2, SLC25A23
Column: elife-70779-fig8-data2.xlsx-Raw_enrichment_results-Unnamed_2207
Caption: of the adjusted p-value of each term. See also Figure 8—source data 1 and **Figure 8—source data 2**  Enrichment results of the genes in the consensus module (colored ‘turquoise’)

Genes (71): TMEM200C, LINGO3, CRB3, SLC25A41, NHS, KLHL34, DUS1L, EPS15L1, RAB3D, MRPL10, TP53RK, MAGEC3, NUDT11, PLCXD1, TINCR, TUBA8, ABR, RBBP7, ARHGEF9, WDR13, GLA, SULF2, RINL, BLOC1S3, NIPSNAP1, RTL8B, PDYN, STS, CNKSR2, CCNP, SMIM45, TPX2, SPTBN4, SAMM50, NCAN, LSM14B, CDC25B, GNG7, ZNF132, RBFOX2, GSS, RTN2, TBC1D8B, GCAT, DIAPH2, CIC, EPB41L3, OPA3, B3GALT5, CYP24A1, RTL5, SLC32A1, OTUD5, ZNF630, SHANK1, TASP1, PRDM15, PNPO, VAPA, TMEM184B, MAPRE2, VN1R1, HSD11B1L, ADGRL1, SP6, PLK5, PVR, PNPLA3, SBF1, ZNF223, TOM1L2
Column: elife-70779-fig8-data2.xlsx-Raw_enrichment_results-Unnamed_2208
Caption: of the adjusted p-value of each term. See also Figure 8—source data 1 and **Figure 8—source data 2**  Enrichment results of the genes in the consensus module (colored ‘turquoise’)

Genes (70): LONP1, SLITRK4, NAPG, GID4, PLPPR2, HAPLN4, ARMCX1, XKR7, FASN, ACTR5, TUBB4A, ZNF772, TMPRSS9, RTL8C, KLK10, PCP4, QPCTL, SHROOM2, TSC22D3, GRIPAP1, KCNJ4, TMEM191B, TMEM200C, PARVB, CRK, CSTF2, ARSL, FOXRED2, OPA3, ANKRD54, SP6, MMP24OS, MBTPS2, ZNF324B, ARHGAP28, FBXO27, SLC1A6, PNPO, AP5S1, SEPTIN3, PLD3, MACROD2, ZNF235, AMER1, MAPK8IP2, FTSJ1, REXO1, SULF2, SLC35E1, SAFB, RAI2, KCNB1, PRR15L, LTBP4, PCSK1N, DIRAS1, INO80C, SAMM50, SS18L1, REPS2, SLC37A1, MAGED4B, TOMM40, STK35, MARK4, SLC25A23, PABPC1L2B, DOK5, PAFAH1B3, NF2
Column: elife-70779-fig8-data2.xlsx-Raw_enrichment_results-Unnamed_2209
Caption: of the adjusted p-value of each term. See also Figure 8—source data 1 and **Figure 8—source data 2**  Enrichment results of the genes in the consensus module (colored ‘turquoise’)

Genes (70): CSNK1D, HSD11B1L, DGCR6, ERCC2, KCNB1, RTL6, DMWD, HRH3, PPP1R16B, MMP24, SLC43A2, JOSD1, TFF3, MED26, PTPRM, AKAP8, TM6SF2, TNFSF9, HIPK4, ACSL4, QPCTL, ARSF, CBLN4, SCML2, CABP7, GNAL, ARHGAP28, WDR4, KLF16, TCF20, PRR19, TMC2, DRG2, FLRT3, PNPO, ZNF285, BEX5, MLLT1, CLCN4, SMIM10L2B, PRR15L, IGLON5, THOP1, PORCN, NUMBL, PTCHD1, NFE2L1, ZC4H2, ZNF324, CLPTM1, PARVB, NHS, SLC35A2, PANK2, AFF2, TFE3, TRMT2B, ELAVL3, FAM156A, ZNF549, GNG7, EIF3L, SHANK3, PABPC1L2A, LRFN1, PTGIS, CACNG2, SLC39A6, CRB3, KIF3B
Column: elife-70779-fig8-data2.xlsx-Raw_enrichment_results-Unnamed_2210
Caption: of the adjusted p-value of each term. See also Figure 8—source data 1 and **Figure 8—source data 2**  Enrichment results of the genes in the consensus module (colored ‘turquoise’)

Genes (69): EBP, SLC16A8, PKNOX1, CCDC120, PTGIS, TIMM8A, TIMM50, C20orf203, MYPOP, HCCS, ACOT9, LONP1, NAP1L2, TUBB4A, GPR173, PVALB, TMEM145, NFE2L1, YJEFN3, SLC37A1, ZNF229, DMWD, FOXK2, NOP56, GEMIN7, EIF2S3, CHMP1B, MYO15A, VSIG10L, RRP7A, WIZ, NUP50, RAI2, ACR, DIRAS1, MOCOS, POLR1G, SPTBN4, RILP, EGLN2, ZNF416, ZNF653, PTPRM, AURKA, CABLES2, UQCC1, IDS, CCDC157, PAK3, CDKL5, RNF24, CSNK1G2, PCSK2, MCOLN1, PSPN, CLTCL1, B4GALT5, TMSB15A, DNAL4, OTUD5, RAB12, SACK1D, ZBTB45, ZC3H12B, TMEM38A, UBE2Z, NLGN4X, ZNF554, SMIM10L2A
Column: elife-70779-fig8-data2.xlsx-Raw_enrichment_results-Unnamed_2211
Caption: of the adjusted p-value of each term. See also Figure 8—source data 1 and **Figure 8—source data 2**  Enrichment results of the genes in the consensus module (colored ‘turquoise’)

Genes (69): U2AF1, MEGF8, CILP2, ZCCHC3, GTSE1, STS, THOP1, NOVA2, CSTF1, UBE2Z, KCTD17, PDHA1, SPAG4, MYPOP, TNFSF9, B4GALT5, MSL3, ZIK1, GPRASP1, PHOSPHO1, FHOD3, TSPYL2, PLCXD1, TOP1, NPTXR, CYP2A6, ZNF180, SLC9A6, PPP2R1A, WDR45, RAB12, ADRA1D, SLC25A41, CHIC1, MPPE1, GID8, FOSB, SIRAL2, TBC1D25, PTPRA, BAIAP2L2, PACSIN2, RPA1, SEPTIN5, AR, ALKBH5, PDK3, SELENOV, LTBP4, GLA, ECSIT, PPP1R37, TRPC5, MTCL1, SPATA2, KCND1, MLLT1, TMEM185A, AP1M1, BTBD2, RNF215, ZNF556, SCML2, RAB40B, WDR4, SIN3B, NECAB3, BFSP1, CAMSAP3
Column: elife-70779-fig8-data2.xlsx-Raw_enrichment_results-Unnamed_2212
Caption: of the adjusted p-value of each term. See also Figure 8—source data 1 and **Figure 8—source data 2**  Enrichment results of the genes in the consensus module (colored ‘turquoise’)

Genes (70): LANCL3, FGF13, GTSE1, MCOLN1, NUMBL, PHOSPHO1, PSPN, PJA1, NOVA2, IQSEC2, ZNF134, RBM12, CNFN, CBX6, SH3KBP1, CERK, ZNF57, AVP, SLC16A2, NKPD1, WDR13, SHROOM2, TFE3, RALBP1, FRMPD4, CYP2A7, MIEF2, TTLL1, ZNF441, EPS15L1, PBX4, ZNF554, GPRASP2, TAB3, SEC14L4, EID2B, PVR, PKNOX1, IGFL4, PRNP, TMPRSS6, ZNF528, ASMTL, CACNA1F, CDKL5, PTPRT, NXPH3, NRSN2, POLR3F, OCEL1, CLEC4G, AFG3L2, GNB1L, MAP1LC3A, RTN4RL1, CELF4, ARMCX1, HSFX1, TMEM184B, HTR2C, AP3D1, BCAS4, RRP1B, ADNP, TBCD, RAE1, MTCL1, RTN2, CHRNA4, SLC25A23
Column: elife-70779-fig8-data2.xlsx-Raw_enrichment_results-Unnamed_2213
Caption: of the adjusted p-value of each term. See also Figure 8—source data 1 and **Figure 8—source data 2**  Enrichment results of the genes in the consensus module (colored ‘turquoise’)

Genes (69): PDXK, LANCL3, KCNQ2, GPRASP3, CD99L2, JSRP1, TRIB3, SSTR3, ZNF77, MOCS3, IL13RA2, SLC35E1, FGD1, OPA3, PCSK1N, SRSF6, SYT4, SPOP, ZNF671, ZNF14, PRPS2, U2AF1, B9D2, DPH1, ARMCX3, HCCS, NXPH3, ZNF556, CERK, ADNP, EPB41L1, PMEPA1, PHLDB3, CBX7, TTLL12, MAGIX, ZNF780B, RALBP1, GGT7, ZNF28, CAMSAP3, BLOC1S3, VAPA, XK, NALF2, EIF1AX, PPP5C, UBOX5, TAFA5, BABAM1, QTGAL, PDHA1, CRB3, SEC14L6, RBBP9, TVP23B, RTL10, SLC23A2, SLC25A41, NEXMIF, KCNJ4, TOMM40, PPP1R3F, EGLN2, ASMT, CEP76, PRR36, AFF2, ZNF69
Column: elife-70779-fig8-data2.xlsx-Raw_enrichment_results-Unnamed_2214
Caption: of the adjusted p-value of each term. See also Figure 8—source data 1 and **Figure 8—source data 2**  Enrichment results of the genes in the consensus module (colored ‘turquoise’)

Genes (69): XK, EEF1A2, ELFN2, ADCYAP1, SACK1G, JOSD1, ALG12, SYNGR1, RAB22A, MED26, MOCS3, VAPA, L3MBTL1, SH3KBP1, SEH1L, ARSF, CLPTM1, TLE6, SPOP, MSL3, ZNF468, ATP1A3, DLGAP4, SEC23B, WDR44, SLC35A2, SLC35E4, SLC25A23, ZNF878, GSS, TMEM185A, ZDHHC15, DLG3, ZNF57, LINGO3, TSPAN7, SGSM2, TGFBR3L, SYP, TRAPPC2, PRRG3, ZCCHC18, SETBP1, CLEC4G, PNMA8C, MPPED1, FASTKD5, FAM117A, CYP2A6, ZNF780A, TBC1D22A, USP27X, CSNK2A1, TUBB4A, ZNF93, MARK4, ZNF575, RRP1B, QPCTL, CNKSR2, ARMCX2, GATD3, NAPG, MAGED2, ABHD8, ZNF587B, KCNG1, CDS2, ARVCF
Column: elife-70779-fig8-data2.xlsx-Raw_enrichment_results-Unnamed_2215
Caption: of the adjusted p-value of each term. See also Figure 8—source data 1 and **Figure 8—source data 2**  Enrichment results of the genes in the consensus module (colored ‘turquoise’)

Genes (69): TSPAN7, SNAPC2, PWWP3B, XRCC1, BEX5, PRR36, SULT4A1, PNMA8A, TNFSF9, ERCC2, KLHL34, MAP7D2, MGAT3, CRB3, ZNF563, ZNF682, TANGO2, TAFA5, B9D1, GRIK5, ARK2N, CACNA1F, GNAL, NDRG3, GNAS, MYPOP, PDXP, MOV10L1, LZTS3, TLE5, GABRQ, PDXK, RNMT, SRXN1, FRMPD4, FAM117A, TOX2, OSBP2, AP1S2, CLCN5, ATP9A, B9D2, TRO, NLGN4X, SLC24A3, NPTXR, MYADM, STMN3, PIM2, CHGB, MNT, TMEM38A, LPIN2, ZNF77, MAGEE1, CASK, NAPG, AIRE, KAT7, MMP24OS, PPP1R37, DDA1, KCNG1, ZMYM3, CD99L2, TMPRSS9, MAP3K10, ZNF814, ZCCHC12
Column: elife-70779-fig8-data2.xlsx-Raw_enrichment_results-Unnamed_2216
Caption: of the adjusted p-value of each term. See also Figure 8—source data 1 and **Figure 8—source data 2**  Enrichment results of the genes in the consensus module (colored ‘turquoise’)

Genes (69): PGK1, TMSB15A, TLE6, ATP9A, ZNF574, ZSCAN1, CFAP410, OTUD5, ITGA3, DSN1, NSDHL, PNMA3, ARK2C, ZFP64, SYAP1, EDN3, PPP1R3F, TGFBR3L, PANX2, SIN3B, EIF1AX, DHPS, GNAL, ALG12, CHMP1B, ATP6AP2, NAA20, NKPD1, SCRT2, FITM2, RADX, GTPBP3, ZNF430, NOVA2, MAGEH1, IRGQ, CCDC188, PAFAH1B1, GATD3, ATP1A3, KAT7, DLGAP1, PNPLA5, CACNG8, GNA11, TTC9B, CBX6, NHSL2, PNMA8B, INPP5J, PTCHD1, DNAJC5, POLR1G, SLC9A7, MIEF1, ANKRD54, NUDT10, TUBB4A, GNG7, PRPS2, PGRMC1, ESCO1, MCOLN1, TRMT6, MMP24, RNF112, CTXN1, STS, DNAAF9
Column: elife-70779-fig8-data2.xlsx-Raw_enrichment_results-Unnamed_2217
Caption: of the adjusted p-value of each term. See also Figure 8—source data 1 and **Figure 8—source data 2**  Enrichment results of the genes in the consensus module (colored ‘turquoise’)

Genes (68): RNF128, CELF5, CABLES2, FAM110A, USP27X, CFAP61, TTPAL, UNC13A, CACNA1I, ELAVL1, SRC, TLE5, USP51, RPS6KA6, SUMO3, KCNN4, DRG1, MPPE1, RTN4R, DEDD2, TSHZ2, PNPLA3, EIF3L, FBXW9, BABAM1, TNFSF9, CBX7, MBOAT7, RAP1GAP2, CNKSR2, SNAPC2, MOV10L1, ST8SIA5, CASK, FOSB, AIRE, BMP2, DENND6B, EPB41L3, ARMCX5, PNMA6A, PPP5C, ZNF714, UQCC1, ITGA3, ZNF512B, KCND1, STEEP1, TRAPPC2, CALM3, GRIK5, CAMSAP3, ZSCAN18, EIF2S3, SHROOM2, CHMP1B, RTL5, DIRAS1, ADISSP, CDK16, CCNP, RBBP7, SLC35D4, PDK2, BLOC1S3, SLC47A1, ZFP64, NUDT11
Column: elife-70779-fig8-data2.xlsx-Raw_enrichment_results-Unnamed_2218
Caption: of the adjusted p-value of each term. See also Figure 8—source data 1 and **Figure 8—source data 2**  Enrichment results of the genes in the consensus module (colored ‘turquoise’)

Genes (68): SERINC3, PANX2, SAMD14, LENG9, ZNF526, SYNGR1, GNA11, BAIAP2L2, AFG3L2, PDK2, PNMA8A, CTXN1, TMX4, PDK3, CLCN5, CLCN4, INSM1, P2RX5, HDX, AKAP10, CFAP410, DACT3, GSPT2, SAMD10, RMC1, TSHZ2, CLEC4G, ZFP92, GRIPAP1, CDC25B, MCOLN1, RSPO4, SAMM50, USP11, EXOC3L2, EIF4ENIF1, SLX9, PLD3, RTN2, THOP1, MAP1S, TNPO2, GID8, SPAG4, PPP6R2, ABHD8, HDHD2, LYPD5, TMEM200C, ADAMTS10, GPRASP1, CDK16, CITED1, SEPTIN6, ZNF74, BLCAP, ZNF574, TBC1D8B, KLHL34, CYP24A1, ADSL, ZXDB, GLRA2, ZNF329, MPPE1, ZNF493, FZR1, REPS2
Column: elife-70779-fig8-data2.xlsx-Raw_enrichment_results-Unnamed_2219
Caption: of the adjusted p-value of each term. See also Figure 8—source data 1 and **Figure 8—source data 2**  Enrichment results of the genes in the consensus module (colored ‘turquoise’)

Genes (68): CELF5, SLC25A17, KCNJ4, ZNF208, DEDD2, HCCS, CYP24A1, PARVB, ZNF544, LANCL3, MARK4, GPRASP2, PRR36, SLC16A2, NAPB, RTBDN, MAGED4B, FRMPD3, CAMKK1, ELAVL1, PKIG, AFG3L2, PPP1R9B, ANKRD29, STRN4, DENND6B, ZNF41, SCARF2, HIPK4, USP22, ARHGAP28, CHM, PISD, INSL3, ZNF223, PHF20, AP1S2, ADARB1, DOK5, USP11, NUDT10, CEP76, PNMA8B, MFSD12, DDA1, ATP2B3, CTIF, CHRNA4, OPA3, AP5S1, SAMD14, TCEA2, ZNF554, TFE3, TRPM2, PLCB1, CAMSAP3, TMEM74B, NNAT, NHS, SBF1, MBTPS2, NLRP2, ZNF317, AMER1, MGAT3, TMEM255A, GSK3A
Column: elife-70779-fig8-data2.xlsx-Raw_enrichment_results-Unnamed_2220
Caption: of the adjusted p-value of each term. See also Figure 8—source data 1 and **Figure 8—source data 2**  Enrichment results of the genes in the consensus module (colored ‘turquoise’)

Genes (68): PPP6R2, CLEC4G, PIP5K1C, GTPBP3, ZNF559-ZNF177, DYM, ZNF556, ST13, ERVK3-1, TTC39C, ZNF233, PPP1R9B, MIEF1, PCBP3, CBLN4, MAPK8IP2, FKRP, VSTM2L, ZNF91, PLCB4, CIC, FZR1, SUMO3, KCNK15, XYLT2, KLHL22, TSC22D3, ZNF41, MSL3, ZNF526, TGFBR3L, PTPRM, EPB41L1, XK, CEP76, MAST1, SEH1L, QPCTL, DIAPH2, GPRASP3, CCDC120, ADAMTS10, ERCC2, CALM3, KCNQ2, GP6, NUDT11, KCNJ12, DOK5, RBBP7, PRR14L, SYN1, OPRL1, SNPH, JOSD1, RAI2, PTCHD1, ASB12, RLIM, KCNN1, ATP2A3, PANK2, GRIA3, FAM156A, SPTBN4, SHISAL1, PNCK, SYNDIG1
Column: elife-70779-fig8-data2.xlsx-Raw_enrichment_results-Unnamed_2221
Caption: of the adjusted p-value of each term. See also Figure 8—source data 1 and **Figure 8—source data 2**  Enrichment results of the genes in the consensus module (colored ‘turquoise’)

Genes (68): SLX9, LIPG, TSPYL2, CBLN4, DMWD, SYN1, SEH1L, SBF1, FKBP1A, ZNF285, MAST3, TTI1, RAB12, PRPS2, DLGAP4, UBE2G1, RIMS4, SNAPC2, DEPDC5, FARSA, PDZD4, RTL6, PI4KA, ADSL, RNF24, COL6A1, SCML2, POLR1G, CABYR, ACSL4, ZNF317, LTBP4, TJP3, GSPT2, WDR45, ZNF57, ACOT9, XYLT2, NOS2, DNAL4, ZNF675, LAMP5, PRR36, LOC102724594, NEXMIF, GSK3A, RDH13, ZNF562, XIAP, EEF1A2, PCDH19, TCEAL1, DACT3, RANGAP1, RNMT, ELK1, ARHGAP35, SHANK3, ZSCAN22, TMEM145, AR, DYNLT3, APMAP, AURKA, REPS2, CACNA1G, UNC13A, MFSD12
Column: elife-70779-fig8-data2.xlsx-Raw_enrichment_results-Unnamed_2222
Caption: of the adjusted p-value of each term. See also Figure 8—source data 1 and **Figure 8—source data 2**  Enrichment results of the genes in the consensus module (colored ‘turquoise’)

Genes (69): ZC3H7B, IQSEC2, FOSB, ADRA1D, TSPAN7, ZNF681, NHS, ZCCHC18, MATK, ZDHHC15, MAPK8IP2, MAGED4B, YWHAH, ADARB1, CSTF1, ZNF521, EPS8L1, CDKL5, SPNS2, RTL9, MEGF8, PORCN, TRAPPC2, CTXN1, EIF2S3, TGFBR3L, YWHAB, RAE1, ZNF559-ZNF177, SLC32A1, ZNF630, ENTPD6, EPN3, ACR, PAK5, RBM11, NLK, TENM1, CALR, FTCD, CA10, STRN4, ZNF77, CSTF2, CIC, ZNF180, PIN1, MYO5B, L1CAM, SNAP29, ZNF584, NUP50, MAGIX, MYPOP, ZNF519, SLC25A17, NUMBL, MTCL1, PIK3R2, NPAS1, NDRG3, DNASE1L1, SIRPA, MAP1S, RNMT, PJA1, STMN3, PIP5K1C, CBX6
Column: elife-70779-fig8-data2.xlsx-Raw_enrichment_results-Unnamed_2223
Caption: of the adjusted p-value of each term. See also Figure 8—source data 1 and **Figure 8—source data 2**  Enrichment results of the genes in the consensus module (colored ‘turquoise’)

Genes (69): ST13, ELAVL1, ANKEF1, ZNF519, SHANK3, PMEPA1, TOM1L1, ATP6AP1, TEF, SPATC1L, PCBP3, PYGB, ZNF426, DNASE1L1, P2RX6, FTSJ1, ZFR2, FKRP, TIMM8A, TOMM34, SNAPC2, RAI2, RFPL2, PDYN, NOVA2, SYP, RAB3A, PWWP3B, NALF2, PAFAH1B3, EBP, PPP1R16B, TJP3, RAD23A, DCAF12L2, FGD1, MAGEE2, MYBBP1A, PAK3, ATP6AP2, PDK3, ZNF132, TMEM97, RAE1, INSL3, OPA3, SHFL, PVR, CACNA1G, EGLN2, DSN1, MBD1, CNFN, ESCO1, TLE6, FAM156A, PPP1R12C, SIRAL2, RALBP1, PLCXD1, DNAJC5, TAF4B, ZNF726, NRIP1, PRNP, CBX7, PDHA1, BBC3, GLRA2
Column: elife-70779-fig8-data2.xlsx-Raw_enrichment_results-Unnamed_2224
Caption: of the adjusted p-value of each term. See also Figure 8—source data 1 and **Figure 8—source data 2**  Enrichment results of the genes in the consensus module (colored ‘turquoise’)

Genes (69): PLCXD1, PMEPA1, SCML2, VAPA, KCNN1, NACC1, GPR173, RANGAP1, SKA1, PPP5C, TOMM40, ZNF324B, MAGED2, PCNT, CACNA1F, SYN3, PDE4C, GLA, SACK1D, ZNF512B, ASMTL, DCX, GTSE1, GINS1, VMA12, ADAMTS10, USP25, ESCO1, CASK, STK35, MEIS3, MEI1, CTXN1, ATCAY, SYNGR1, SNAP25, TBC1D25, CA10, PORCN, MATK, VSTM2B, ALOX15, SYS1, SLC35D4, MAGEE1, KPTN, ZNF575, FTCD, CDS2, COX11, RAB22A, CYP2A6, SYT5, GDI1, ICAM5, SLC7A4, ZNF562, SH3KBP1, ARHGAP35, AP1S2, LANCL3, TBC1D8B, KCTD1, QPCTL, SRC, TLE5, DLG3, PRR19, SMARCA1
Column: elife-70779-fig8-data2.xlsx-Raw_enrichment_results-Unnamed_2225
Caption: of the adjusted p-value of each term. See also Figure 8—source data 1 and **Figure 8—source data 2**  Enrichment results of the genes in the consensus module (colored ‘turquoise’)

Genes (71): COX11, DMWD, BRSK1, SREBF2, ELAVL1, XK, CHGB, ZNF317, HLF, ZGLP1, ISM1, IL17RA, CYP2A7, EBP, NPAS1, NAPA, CERK, PCNT, FRMPD3, MAP7D2, TRPC5, UBL4A, PIGT, ZC3H7B, NANP, IER2, MAST3, ARMCX1, KRABD4, BLCAP, TMEM145, SAMD10, NAPG, SSBP4, GLTPD2, TRO, G6PD, WDR13, GNA11, CLPTM1, SARM1, OCRL, TMC2, C19orf12, ASMTL, PNMA8C, PIN1, RMC1, REPS2, TOM1L1, XRCC1, NCAM2, ATRX, NMRK2, TMEM191C, DCC, ASMT, TOP1, ZFR2, CDH2, VAPB, SLC8A2, ZNF324, SLC35D4, RAB22A, TOM1, TSPYL2, PPP1R3F, CDKL5, ZMYM3, MGAT3
Column: elife-70779-fig8-data2.xlsx-Raw_enrichment_results-Unnamed_2226
Caption: of the adjusted p-value of each term. See also Figure 8—source data 1 and **Figure 8—source data 2**  Enrichment results of the genes in the consensus module (colored ‘turquoise’)

Genes (71): KCNN4, MMD, DYNLT3, SLC9A7, MINK1, MEGF8, PCSK1N, CELF5, BBC3, XPNPEP2, TEF, EIF1AX, ARMCX3, TASP1, TCEA2, G6PD, STS, RS1, ATCAY, TNFRSF13C, MAGEH1, B9D2, ARSL, EEF2, KPTN, ZNF559-ZNF177, PIK3R2, APP, PNMA8A, TPX2, ZBTB45, IL11, CACNA1A, HTR2C, NOP56, NNAT, HLF, ADAMTS10, COX11, MIEF1, IKBKG, TRMT6, PGK1, GEMIN7, ANKRD29, TBC1D25, SHFL, TBC1D22A, RMC1, RBFOX2, GNAS, NHSL2, FDX2, PTPRT, EDN3, VAPB, TMEM121B, PRPS1, IL17RA, NHS, ZNF541, CCNE1, WFDC2, B4GALT6, FGD1, ELL, MYPOP, USP27X, GNAL, MBD2, UBE2L3
Column: elife-70779-fig8-data2.xlsx-Raw_enrichment_results-Unnamed_2227
Caption: of the adjusted p-value of each term. See also Figure 8—source data 1 and **Figure 8—source data 2**  Enrichment results of the genes in the consensus module (colored ‘turquoise’)

Genes (72): NOVA2, CSDC2, LRRN4, YPEL1, ZNF317, ZSWIM4, PPP1R37, PDE4A, TMEM121B, EDN3, VSTM2L, PEX26, SRSF6, ADAMTS5, FOXRED2, ANKRD29, CDK16, IKBKG, GNAS, MACROD2, ANGPTL6, NMRK2, REX1BD, MMD, RAB27B, TSC22D3, PIM2, UNC119, ATP1A3, PHLDB3, XKR7, WDR13, UBE2S, ARSF, PTPRA, NAPA, DKC1, RAI2, CNKSR2, RTL5, RAB3A, NOG, PPEF1, TAFA5, USP51, HLF, GAREM1, ARMCX2, UTP14A, NUDT10, ZSWIM9, KLHL13, SEPTIN3, CACNA1I, RPS6KA6, ZCCHC3, LYPD5, OPRL1, C17orf107, TSHZ3, CHMP1B, TTC39C, ACOT8, SHROOM2, MAGEH1, ZBTB7A, LSM14B, PNMA8B, FZR1, ZNF562, MEIS3, TSPAN7
Column: elife-70779-fig8-data2.xlsx-Raw_enrichment_results-Unnamed_2228
Caption: of the adjusted p-value of each term. See also Figure 8—source data 1 and **Figure 8—source data 2**  Enrichment results of the genes in the consensus module (colored ‘turquoise’)

Genes (71): DGKE, TOX2, PIGS, OR7D2, ANKRD27, NRSN2, ZSWIM3, EEF2, LSM14B, CALM3, RWDD2B, PPP5C, TUBA8, TTC39C, CITED1, NUDT11, MPP1, OTUD5, PCSK2, ALG12, CAMTA2, TMEM143, BMP2, ASXL3, AVP, MMD, STS, ZNF628, PEX26, HDX, ST8SIA3, WDR44, CDKN2D, USP11, USP51, TM9SF4, ADSL, PPM1F, NKPD1, DESI1, ATP6AP2, CREB3L3, SPIN2B, CABYR, PALM3, RRP7A, PCSK1N, ARHGAP36, PDE4C, PDHA1, MPPE1, DKC1, TMEM59L, MSL3, LOC102724200, MFSD12, GRIK5, PIN1, SCML2, ZNF541, TTI1, NOG, ZNF575, ACSL4, SS18L1, KLHL34, CACNG2, ZNF45, SLC8A2, EDN3, ICAM5
Column: elife-70779-fig8-data2.xlsx-Raw_enrichment_results-Unnamed_2229
Caption: of the adjusted p-value of each term. See also Figure 8—source data 1 and **Figure 8—source data 2**  Enrichment results of the genes in the consensus module (colored ‘turquoise’)

Genes (72): ZNF41, KLHL26, TDRD12, BRCC3, SS18L1, ZNF222, ZNF280B, FRMPD4, KIF3B, KCND1, UBQLN2, PNMA8C, PABPC1L2B, BFSP1, ZGLP1, HRH3, DACT3, SH3KBP1, SHROOM2, BLOC1S3, GDAP1L1, MEI1, ZNF521, SLC32A1, ZSWIM9, ARHGEF9, ZNF562, CARM1, PTCHD1, TRPC5, STK26, ZCCHC12, ZFP3, SSBP4, ALDOC, PVALB, ANKRD24, NEDD4L, CASK, LSM14B, AFG3L2, NOL4, APOOL, EPN1, PIM2, PRKACA, PACSIN2, TMX4, MRTFA, CCT8, GSPT2, XRCC1, CTSA, TRIB3, CABYR, ZBTB7A, MOV10L1, AKAP1, TMEM191B, DGKE, BEX5, NOG, MPP1, PIP5K1C, SYNGR4, CDKL5, SHFL, LOC102724594, DEDD2, LZTS3, TUBA8, KPTN
Column: elife-70779-fig8-data2.xlsx-Raw_enrichment_results-Unnamed_2230
Caption: of the adjusted p-value of each term. See also Figure 8—source data 1 and **Figure 8—source data 2**  Enrichment results of the genes in the consensus module (colored ‘turquoise’)

Genes (71): NRIP1, HTR2C, MARK4, CEP76, GNAZ, SPIN3, MCHR1, PANX2, OTUD5, DGKE, ADGRL1, PPP1R16B, ZNF335, DNMT3B, DDRGK1, RAB39B, CABLES2, SREBF2, PNMA8A, TMEM143, TAF4B, HS6ST2, MAGED4B, FAM222B, SLC9A7, NAPA, ZNF711, FITM2, GRIPAP1, TMEM191B, GRP, ZNF521, CREB3L3, KCTD17, ACOT9, SYN1, PRPS2, POLR3F, ZNF223, AMER1, ZNF526, NUP88, YIPF2, DGCR6, PDHA1, BRCC3, CLCN4, FDX2, IRGQ, ANGPTL6, SHD, GRIN2D, STRN4, CRTC1, PABPC1L2A, AKAP1, EPX, CSNK2A1, PIN1, GRIK1, MATK, TTLL1, MAPRE2, SS18L1, FAAP24, ZSCAN5B, PLCB1, TMSB15A, MAP7D2, PGRMC1, ELL
Column: elife-70779-fig8-data2.xlsx-Raw_enrichment_results-Unnamed_2231
Caption: of the adjusted p-value of each term. See also Figure 8—source data 1 and **Figure 8—source data 2**  Enrichment results of the genes in the consensus module (colored ‘turquoise’)

Genes (69): CDK16, SPIN2B, ELK1, USP25, SEH1L, NAP1L2, RPS6KA3, FLOT2, SLC12A5, INO80C, TNFRSF13C, KCTD1, FAM156A, UPF3B, EIF2S3, MCAT, ZSCAN5A, TSPOAP1, TRAPPC2, ZFR2, TAF4B, SYNGR4, RPAIN, HOMER3, TIAM1, HRH3, HCCS, SRXN1, IL13RA2, TIMM29, GRIPAP1, BCR, EPX, ANKRD24, GID8, NAP1L3, PNMA8B, RNF152, KCNN4, HPRT1, SHFL, FKRP, DGCR2, SH3KBP1, NECAB3, ASB12, KCNJ14, ZNF235, GPATCH1, GSK3A, ERCC2, ICAM5, SEC23B, TTPAL, DNAAF9, CCDC120, TMLHE, ARMCX5, SACK1D, PDE4A, DENND6B, SLC25A17, TMPRSS6, REX1BD, AKAP1, ZNF541, PAK5, FSD1, SLC1A6
Column: elife-70779-fig8-data2.xlsx-Raw_enrichment_results-Unnamed_2232
Caption: of the adjusted p-value of each term. See also Figure 8—source data 1 and **Figure 8—source data 2**  Enrichment results of the genes in the consensus module (colored ‘turquoise’)

Paper: PMC9005191 (part 145 of 167)
